Source: Rummagene, which extracts columns of genes from supplementary tables. Genes are given as human symbols even where the study used another organism, and not in the table's order.

Genes (7): ENPP3, HM13, KRT14, NPAT, PPT2, RPL14, USE1
Column: 41467_2022_35367_MOESM6_ESM.xlsx-Supplementary_Data_2-Unnamed_4
Caption: (anatomical position is shown in Supplementary Fig. 8). Complete distribution maps were obtained for 91.**2**  Supplementary Data 2

Paper: PMC9751300
